Paper: PMC8714941 (part 2 of 5)
Gene lists read by software from the paper's tables and supplementary files (Rummagene). Names were converted to human gene symbols, whatever the organism studied; row order is not kept.

Column: mmc5.xlsx-S8H-Gene_symbol
Genes (2082): A2ML1, AAK1, AAMP, AARS1, ABAT, ABCA10, ABCA3, ABCB6, ABCC3, ABCC4, ABCC5, ABCD3, ABCG1, ABHD12, ABHD13, ABHD4, ABL1, ABL2, ABLIM1, ACAA2, ACAD9, ACAP2, ACAT1, ACBD5, ACOT1, ACOT11, ACOT13, ACOT2, ACOT4, ACSBG1, ACSF2, ACSL4, ACTL7A, ACTR5, ACTRT3, ACYP1, ADAM10, ADAM22, ADAM8, ADARB1, ADAT2, ADGRF4, ADGRG1, ADH1A, ADH1C, ADTRP, AFTPH, AGMO, AGR2, AHNAK, AHNAK2, AIF1L, AIG1, AJUBA, AKAP11, AKAP13, AKR1A1, AKR1B1, AKT3, ALAS1, ALCAM, ALDH1A1, ALDH1L1, ALG6, ALOX15, ALS2CL, ALYREF, AMACR, AMPD3, AMT, ANAPC11, ANAPC16, ANK3, ANKEF1, ANKRD13A, ANKRD13D, ANKRD27, ANKRD28, ANKRD36B, ANKRD50, ANKS1A, ANKZF1, ANLN, ANP32E, ANXA10, ANXA3, ANXA9, AP1G2, AP1M1, AP5M1, APOBEC3B, APOO, APPL2, AQP3, ARAP2, ARAP3, ARF4, ARFGEF2, ARHGAP1, ARHGAP11A, ARHGAP28, ARHGAP29, ARHGAP5, ARHGAP6, ARHGEF10L, ARHGEF18, ARHGEF19, ARHGEF26, ARHGEF28, ARID1B, ARIH2, ARL13B, ARL15, ARL6IP1, ARL6IP5, ARMC1, ARNT2, ARPC2, ARRB1, ARRB2, ARRDC4, AS3MT, ASAP1, ASAP2, ASAP3, ASB1, ASB13, ASCC1, ASF1B, ASPHD2, ASPM, ASRGL1, ATAD2, ATAD3A, ATAD5, ATF3, ATF7, ATG4B, ATG7, ATG9A, ATL2, ATOH8, ATP2B4, ATP5F1D, ATP5MC3, ATP6V0E2, ATP6V1C1, ATP7A, ATPAF1, ATRNL1, ATXN1, ATXN10, ATXN7L1, ATXN7L2, AUH, AUNIP, AURKA, AURKB, AVPI1, B3GALT6, B3GNT2, B4GALT3, B4GALT6, BAALC, BAHD1, BAK1, BAZ2B, BBIP1, BBOF1, BCAM, BCL11B, BCL2L1, BCL2L10, BCL2L2, BDH1, BEND7, BFSP1, BHLHE41, BIRC5, BLM, BLOC1S2, BLOC1S4, BLTP3A, BLTP3B, BLVRB, BMAL2, BMP7, BMP8B, BMPER, BMPR2, BNIP2, BOK, BOLA3, BPGM, BRCA1, BRCA2, BRD1, BRI3BP, BRIP1, BRIX1, BSPRY, BTBD10, BTBD16, BTBD7, BTC, BTF3, BTG2, BTRC, BUB1, BUD31, C1GALT1, CA12, CABLES2, CACNA1H, CACNA2D3, CACYBP, CAD, CALHM2, CALU, CAMK1, CAPN14, CAPN3, CAPN7, CAPNS2, CARD11, CASP1, CASP4, CAST, CBR4, CBS, CBX1, CCDC117, CCDC138, CCDC14, CCDC146, CCDC15, CCDC150, CCDC167, CCDC18, CCDC43, CCNA2, CCNB1, CCNB1IP1, CCNB2, CCND1, CCNDBP1, CCNE1, CCNE2, CCSAP, CD44, CD99, CDC20, CDC25A, CDC25B, CDC25C, CDC42EP5, CDC45, CDC50B, CDC6, CDC7, CDCA2, CDCA3, CDCA5, CDCA8, CDH8, CDK1, CDK16, CDK18, CDK2, CDK5RAP1, CDK5RAP2, CDK7, CDKL5, CDKN1A, CDKN3, CDON, CDYL2, CEBPG, CELSR1, CEMIP2, CENPA, CENPE, CENPF, CENPH, CENPI, CENPK, CENPL, CENPN, CENPO, CENPQ, CENPU, CENPW, CEP128, CEP250, CEP295, CEP55, CEP72, CEP76, CEP78, CEP85, CERS2, CERT1, CES2, CETN2, CFH, CFHR1, CFHR3, CFHR4, CGN, CGNL1, CHAF1A, CHAF1B, CHCHD10, CHD3, CHD6, CHD9, CHEK1, CHKA, CHKB, CHMP2B, CHMP4B, CHMP5, CHST2, CIDEB, CIP2A, CKAP2L, CKS1B, CKS2, CLASP2, CLCA4, CLCN3, CLCN5, CLDN3, CLDN4, CLDN8, CLMN, CLSPN, CLSTN1, CLTB, CLU, CMC2, CMIP, CMPK2, CMSS1, CNGA1, CNKSR1, CNN2, CNNM4, CNOT10, CNOT12, CNP, CNPY2, COL4A5, COL4A6, COLGALT1, COMMD2, COMMD6, COP1, COPA, COPB2, COPG1, COPRS, COPS7B, COX17, COX4I1, CPAP, CPD, CPM, CPPED1, CPSF3, CRACD, CRAMP1, CRAT, CREB1, CREB3L4, CREBBP, CREM, CRLS1, CRTAC1, CRY1, CRYBA1, CSE1L, CSNK1A1, CSNK1G3, CTBP2, CTDP1, CTDSP1, CTF1, CTH, CTNNAL1, CTNNBL1, CTPS1, CTSE, CTSL, CTSV, CTTNBP2, CUL9, CX3CR1, CXCL10, CXCL16, CXCR2, CYB561D2, CYB5R1, CYP19A1, CYP24A1, CYP27C1, CYP3A5, CYRIA, D2HGDH, DAB2, DAB2IP, DACH2, DAG1, DAPK1, DAPL1, DBF4, DBF4B, DBI, DBR1, DCAF12, DCAF5, DCK, DCLK2, DCLRE1B, DCTN4, DDAH1, DDAH2, DDIT4, DDX49, DEFB110, DEFB113, DEK, DELE1, DENND1A, DENND2A, DENND5B, DENND6A, DEPDC1, DEPDC1B, DGKA, DGKD, DGKH, DHCR24, DHCR7, DHFR2, DHRS1, DHRS3, DHTKD1, DHX35, DIAPH3, DIMT1, DIRAS2, DIS3, DIS3L2, DLG1, DLGAP5, DMRT2, DNA2, DNAAF4, DNAI4, DNAJB2, DNAJC15, DNAJC19, DNAJC21, DNAJC4, DNMBP, DNMT1, DNMT3B, DOCK11, DOCK3, DOCK6, DOCK9, DONSON, DOP1B, DPM1, DPM2, DPY30, DRAP1, DROSHA, DSC2, DSC3, DSCC1, DSN1, DTL, DTWD2, DUOX1, DUOX2, DUOXA1, DUSP4, DUSP6, DUSP7, DYNC1LI1, DYNC2I2, DYNC2LI1, DYNLL2, DYNLRB1, DYNLT2B, E2F1, E2F6, EAF1, EBNA1BP2, ECT2, EDARADD, EEF1A1, EEF1D, EEF2, EEIG1, EFNA5, EFNB1, EHBP1L1, EHD3, EHHADH, EIF2A, EIF2AK2, EIF2AK3, EIF2B3, EIF2D, EIF2S2, EIF3D, EIF3E, EIF3F, EIF3G, EIF3K, EIF3L, EIF4B, ELAVL2, ELF1, ELL2, ELOC, ELOVL5, ELOVL7, EMC2, EME1, EML2, EML3, EML5, EMX2, ENOPH1, ENTPD3, ENTPD6, ENTPD7, ENTREP2, ENY2, EOGT, EPB41, EPB41L1, EPB41L4B, EPB41L5, EPCAM, EPDR1, EPHA2, EPHB6, EPHX2, EPHX3, EPS8, ERAL1, ERAP1, ERCC8, ERF, ERI3, ERN2, ERVV-1, ESCO2, ESPL1, ETNK2, EXO1, EXOSC2, EXOSC9, EXTL3, EZH2, FAABTP, FABP4, FABP5, FABP6, FAH, FAHD2A, FAM110C, FAM111B, FAM120AOS, FAM13B, FAM161A, FAM171A2, FAM174B, FAM180B, FAM184A, FAM219A, FAM219B, FAM50A, FAM8A1, FANCA, FANCB, FANCC, FANCD2, FANCG, FANCI, FARP2, FASTKD2, FAT1, FAT2, FBLN1, FBN2, FBXL12, FBXL13, FBXL17, FBXO10, FBXO32, FBXO38, FBXO4, FBXO5, FBXO6, FBXW4, FCER1A, FCHO2, FEM1B, FEN1, FGD3, FGFR3, FGGY, FGR, FHOD3, FIGNL1, FKBP1B, FKBP4, FKTN, FLVCR1, FLVCR2, FN3KRP, FNBP1, FNDC4, FOXK1, FOXM1, FOXN2, FOXO1, FOXRED1, FOXRED2, FREM2, FRMD6, FRMD8, FRY, FSCN1, FSTL4, FURIN, G6PC3, GAB2, GALM, GALNT13, GANC, GAREM1, GAS2L3, GBGT1, GCA, GCLM, GCSAM, GCSH, GDF15, GDPD1, GDPD2, GDPD3, GEMIN6, GEN1, GET1, GFPT1, GGCT, GGCX, GGH, GIGYF2, GINS1, GINS2, GINS4, GJB2, GJB3, GJB4, GJB5, GJB6, GK, GK5, GKAP1, GKN1, GLB1L2, GLDN, GLI3, GLIS3, GLO1, GLRX3, GLT8D1, GMFG, GMNN, GMPR2, GMPS, GNA11, GNA14, GNA15, GNAI1, GNAQ, GNE, GNL2, GNPTAB, GOLGA2, GOLGA7B, GOLM1, GOLPH3, GOLT1B, GPAA1, GPAT4, GPC1, GPHRB, GPN3, GPR107, GPR157, GPR158, GPR160, GPRC5C, GPSM2, GPT2, GPX2, GRB2, GSDME, GSS, GSTCD, GSTO1, GSTZ1, GTF2B, GTF2E1, GTPBP8, GTSE1, GUSB, H1-10, H1-2, H2AC12, H2AC13, H2AX, H2AZ1, H2AZ2, H2BC11, H2BC12, H2BC15, H2BC17, H2BC21, H2BC5, H2BC9, HABP4, HACD2, HACE1, HACL1, HADH, HARS1, HARS2, HAUS8, HAX1, HDAC7, HDGF, HDHD3, HELB, HELLS, HERC5, HES5, HEXIM1, HHAT, HIBCH, HIF1AN, HIGD2A, HINT2, HIVEP2, HK1, HLA-C, HLTF, HMG20A, HMGB2, HMGCS1, HMGN2, HMMR, HMOX1, HOMER2, HOMER3, HOOK1, HOXA1, HOXA2, HOXA3, HOXA4, HOXA5, HOXC4, HOXD1, HR, HSD11B2, HSD17B2, HSDL2, HSPA13, HSPBAP1, HTR2B, HTR7, HTRA2, HUNK, HUWE1, IAH1, IARS1, IBA57, ICAM2, ICMT, ICOSLG, ID1, ID2, ID3, ID4, IDH1, IDH2, IFI6, IFITM10, IFNA10, IFNGR1, IFT122, IFT140, IFT172, IFT20, IFT22, IFT56, IFT81, IGBP1, IGF1R, IGFBP2, IGFBP5, IKZF5, IL17RD, IL18, IL1R1, IL20RA, IL4R, ILF2, IMPA2, IMPDH2, INA, INCENP, ING5, INIP, INKA1, INO80D, INPP1, INPP5D, INSIG1, INTS6, IQCB1, IQCC, IQGAP3, IRF6, IRS1, IRX3, ISCA1, ITGA2, ITGA3, ITGA6, ITGB1BP1, ITGB3BP, ITGB4, ITGB6, ITPKC, ITPR1, ITPRIPL2, IVL, JADE1, JADE3, JAG1, JTB, JUNB, KALRN, KAT2B, KAT6B, KBTBD6, KCND3, KCNG1, KCNH4, KCNK5, KCTD1, KCTD16, KDELR2, KDELR3, KDM1B, KDM3B, KIAA0586, KIAA1958, KIF11, KIF14, KIF15, KIF18A, KIF18B, KIF20A, KIF20B, KIF22, KIF23, KIF24, KIF26B, KIF27, KIF2C, KIF4A, KIF5C, KIFAP3, KIFC1, KLC1, KLF11, KLF3, KLF5, KLHDC3, KLHL15, KLHL29, KLHL3, KMT2A, KNL1, KNSTRN, KNTC1, KPNA2, KRT10, KRT13, KRT14, KRT15, KRT17, KRT18, KRT19, KRT5, KRT6B, KRT7, KRT73, KRTAP10-4, KRTAP5-1, KRTAP5-10, KRTAP5-11, KRTAP5-7, KRTAP5-8, KRTAP5-9, L2HGDH, L3MBTL3, LACTB2, LAD1, LANCL1, LAP3, LAS1L, LCE2B, LCE2C, LCE2D, LDB1, LDHB, LENG9, LETMD1, LGALS8, LGMN, LGR5, LHPP, LIFR, LIG1, LIG3, LIG4, LIMS1, LIN7A, LMBRD2, LMNB1, LNPEP, LNX2, LPA, LPAR1, LPCAT1, LPCAT2, LPCAT4, LPIN1, LPIN2, LPP, LRP10, LRRC45, LRRC58, LRRC59, LRRC63, LRRCC1, LRRFIP1, LRRFIP2, LSG1, LSM14B, LSM2, LSP1, LTBP2, LUZP1, LY6D, LYN, LYPD3, LYZ, LZTFL1, LZTS2, MACO1, MAD2L1, MAD2L2, MADD, MAGEF1, MAGOHB, MAL2, MAML3, MAN1B1, MAN2C1, MANEA, MAP10, MAP2K1, MAP3K5, MAP4, MAP4K5, MAP7, MAPK3, MAPK6, MARS2, MARVELD1, MAST2, MAST4, MASTL, MAT2B, MATCAP1, MATCAP2, MAZ, MBD2, MBD4, MBNL2, MBTPS2, MCC, MCFD2, MCL1, MCM10, MCM2, MCM3, MCM4, MCM5, MCM6, MCM7, MCM8, MCMDC2, MCTP2, MCUR1, MDC1, MDFI, ME1, MEAK7, MECOM, MED10, MED27, MED8, MEIS1, MEIS2, MELK, METRNL, METTL18, METTL23, METTL8, MFAP3L, MGAT4A, MICAL2, MICALL2, MICB, MIDEAS, MIEF1, MIS18A, MITF, MKI67, MKRN2, MLF1, MMD, MMP14, MMP7, MMS19, MND1, MNS1, MOB3C, MORC4, MORN2, MPC2, MPHOSPH9, MPZL2, MR1, MRE11, MROH2A, MRPL13, MRPL24, MRPL3, MRPL33, MRPS27, MSH2, MSH3, MSH5, MSH6, MSI1, MSRA, MST1R, MTBP, MTCL2, MTERF3, MTERF4, MTFR2, MTHFD2, MTIF3, MTMR12, MTMR4, MTREX, MTRF1, MTX1, MTX2, MUC15, MUC2, MX1, MYBL1, MYBL2, MYC, MYCBP2, MYH10, MYO19, MYO5C, N4BP3, NAA20, NAA35, NABP2, NACA, NACA2, NADK2, NAGLU, NALF2, NANS, NAPEPLD, NASP, NBN, NCAPD3, NCAPG, NCAPG2, NCAPH, NCBP1, NCEH1, NCKAP5, NCKIPSD, NCOA1, NCOA2, NCOA4, NCS1, NDC1, NDC80, NDFIP2, NDNF, NDRG4, NDST2, NDUFA10, NDUFB6, NDUFS6, NECTIN1, NEDD9, NEIL3, NEK1, NEK11, NEK2, NEK4, NEMF, NEMP1, NETO2, NEU1, NFATC2, NFE2L2, NFIB, NFKB1, NFS1, NFYB, NGLY1, NGRN, NHSL2, NINJ2, NIPAL1, NIPAL2, NISCH, NIT2, NKAIN2, NOB1, NOCT, NOL10, NOTCH1, NOTCH3, NOX1, NPAS2, NPHP1, NPLOC4, NPRL2, NQO2, NR1H4, NR3C1, NRCAM, NRG4, NRIP1, NRIP3, NSA2, NSD2, NSDHL, NSG1, NSUN4, NSUN6, NT5DC1, NT5DC3, NUCB2, NUDCD1, NUF2, NUP107, NUP155, NUP188, NUP210, NUP214, NUP85, NUSAP1, NXN, OCLN, OGFRL1, OIP5, OPA3, OR10W1, OR13A1, OR1J1, OR1L3, OR2A12, OR2T8, OR4A5, OR51A4, OR5A2, OR9K2, ORAI3, ORC1, ORC6, OSBP, OSBPL11, OSCP1, OSGIN2, OTUD6B, OTULIN, OXA1L, OXGR1, P2RX4, P4HA1, PABPC1L, PAIP1, PAN3, PARD6B, PARD6G, PARP2, PARP3, PARP4, PARP8, PARPBP, PATL1, PAXBP1, PBK, PBX1, PBX2, PCDHB12, PCDHB13, PCDHGA9, PCED1B, PCK2, PCLAF, PCNA, PCYT2, PDCD5, PDE3B, PDE4A, PDE4D, PDE9A, PDIA5, PDK4, PDLIM1, PDRG1, PDSS1, PDXDC1, PEA15, PEBP1, PECR, PER2, PERP, PEX11A, PFDN5, PFKFB4, PGAM1, PGAM4, PGAP1, PGAP4, PGBD4, PGGT1B, PGM3, PGR, PGRMC2, PHB2, PHF11, PHF20, PHF21A, PHGDH, PHLDB2, PHLPP2, PHYH, PI4KB, PIGB, PIGO, PIGU, PIGX, PIK3CB, PIK3R1, PIP5K1A, PITX1, PJA1, PKD2L2, PKHD1, PKM, PKN1, PKP2, PLA2G2A, PLA2G7, PLAG1, PLB1, PLBD1, PLCD3, PLCH1, PLCH2, PLCXD2, PLD1, PLEC, PLEK2, PLEKHA1, PLEKHA8, PLEKHG3, PLEKHG6, PLEKHH1, PLEKHH3, PLEKHN1, PLEKHS1, PLK1, PLK4, PLOD1, PLS1, PLSCR1, PLSCR3, PLXNA2, PLXNB3, PMFBP1, PMM1, PMM2, PMP22, PNCK, PNMA1, PNPLA8, PNPT1, PNRC1, POC1A, POF1B, POFUT4, POGLUT3, POLA1, POLA2, POLB, POLD3, POLDIP2, POLE, POLE2, POLL, POLQ, POLR1D, POLR2G, POLR2I, POLR2K, POMGNT2, POMK, POP7, POPDC3, PPA1, PPARGC1B, PPAT, PPFIA4, PPFIBP1, PPIL6, PPIP5K1, PPM1B, PPM1D, PPM1K, PPM1L, PPM1N, PPP1R13B, PPP1R13L, PPP1R14D, PPP1R37, PPP1R7, PPP3R1, PPP5C, PPP6R2, PPRC1, PPT1, PPWD1, PRADC1, PRC1, PRDX1, PRDX4, PREB, PRICKLE3, PRIM1, PRIM2, PRKACB, PRKAR2A, PRKCE, PRKCZ, PRLR, PROM2, PRORP, PRPF18, PRPF4, PRPS2, PRR11, PRR15L, PRRG1, PRSS8, PRTG, PRXL2A, PRXL2C, PSD3, PSD4, PSMA6, PSMA7, PSMB4, PSMB7, PSMC2, PSMC3, PSMC3IP, PSMC4, PSMD11, PSMD2, PSMD3, PSMD4, PSMG1, PTAFR, PTGR3, PTK6, PTK7, PTN, PTP4A1, PTPN13, PTPRU, PTTG1, PVR, PXMP2, PXN, PYCARD, PYCR1, PYGL, QKI, QPRT, QRFPR, QSOX2, RAB11FIP2, RAB12, RAB20, RAB42, RAB5A, RACGAP1, RAD1, RAD18, RAD23B, RAD51, RAD51AP1, RAD51C, RAD54L, RAET1E, RAF1, RAI1, RALBP1, RALY, RANBP9, RAPGEFL1, RARRES1, RASAL2, RASGEF1B, RASIP1, RASL11B, RASSF2, RASSF6, RBBP7, RBFOX2, RBL1, RBM44, RBM47, RCAN1, RCOR3, RDM1, RECQL4, REEP5, RELL1, RFC1, RFC2, RFC3, RFC4, RFC5, RFK, RFT1, RFX7, RFXAP, RGS12, RGS16, RGS6, RHBDD1, RHEB, RHOT2, RHPN2, RIBC2, RIDA, RIMKLB, RIOK3, RIPK2, RIPK3, RIPK4, RLN1, RLN2, RMI1, RNASEH2A, RNF111, RNF125, RNF145, RNF152, RNF157, RNF25, RNF44, RNF6, RNFT2, RNPEPL1, ROGDI, RORA, RPA2, RPA3, RPGRIP1L, RPIA, RPL10A, RPL11, RPL12, RPL14, RPL15, RPL18, RPL18A, RPL22, RPL28, RPL31, RPL36AL, RPL37A, RPL6, RPL8, RPLP0, RPLP1, RPN1, RPN2, RPS12, RPS14, RPS18, RPS23, RPS29, RPS4X, RPS5, RPS6KA6, RPS9, RRBP1, RRM2, RSAD2, RTF2, RTN3, RTTN, RUMY2, RUMY4, S100A2, S100PBP, S1PR3, S1PR5, SACK1A, SACK1C, SACK1D, SAE1, SAMD4A, SAMHD1, SANBR, SASS6, SAT1, SAXO6, SBF2, SCAI, SCAMP1, SCAND3, SCARB2, SCIN, SCML1, SCNN1G, SCO1, SDC1, SDK1, SDR42E1, SEC13, SEC22A, SEC22B, SEC23B, SEC24D, SEC61B, SELENOI, SELENOK, SEMA3F, SEMA4B, SEMA5A, SEMA6A, SEPHS1, SEPTIN3, SEPTIN9, SERP1, SERPINB5, SERPINB8, SET, SETD3, SFN, SFXN2, SFXN3, SGK2, SGO1, SGO2, SH2D3A, SH3BGRL, SH3BGRL2, SH3BP1, SH3BP5, SH3D19, SH3KBP1, SH3PXD2A, SHCBP1, SHH, SHISA9, SHMT1, SHROOM2, SHROOM3, SIGLEC15, SIGMAR1, SIMC1, SIX1, SKA1, SKA3, SKIL, SKP2, SLBP, SLC12A8, SLC16A10, SLC16A13, SLC16A9, SLC19A2, SLC1A3, SLC1A4, SLC24A1, SLC25A10, SLC25A12, SLC25A19, SLC25A33, SLC25A39, SLC25A46, SLC25A6, SLC2A1, SLC2A9, SLC30A1, SLC30A2, SLC30A4, SLC31A1, SLC31A2, SLC35A1, SLC35F2, SLC37A2, SLC38A5, SLC39A7, SLC41A2, SLC44A1, SLC46A1, SLC4A4, SLC4A7, SLC50A1, SLC5A6, SLC66A3, SLC71A2, SLC7A2, SLC7A4, SLC9A2, SLC9A4, SLCO4C1, SLF1, SLFN11, SLIT3, SLITRK6, SLK, SLX9, SMAD3, SMAD5, SMAD6, SMAD7, SMAD9, SMC2, SMC6, SMG5, SMIM15, SMIM26, SMS, SMYD5, SNAI2, SNAPC1, SNRNP25, SNRNP27, SNRPA1, SNRPB, SNRPB2, SNRPG, SNTB1, SNX1, SNX10, SNX14, SNX16, SNX33, SNX4, SNX8, SOAT1, SOD1, SORL1, SOS2, SOX15, SOX9, SP100, SPA17, SPAG16, SPAG17, SPATA17, SPATS2, SPC24, SPC25, SPCS1, SPG11, SPICE1, SPINK7, SPNS2, SPOCD1, SPOCK1, SPOCK3, SPR, SPRED1, SPRED2, SPRY2, SPSB1, SPTLC3, SQLE, SQOR, SRD5A1, SREK1, SREK1IP1, SRGAP2, SRPK2, SRPX2, SRSF10, SRSF8, SS18L1, SSH3, SSRP1, SSX2IP, ST13, ST3GAL5, STAM2, STARD5, STAT6, STAU1, STEAP1, STEAP1B, STEAP2, STEAP4, STIL, STING1, STK11IP, STK16, STK25, STK3, STK32A, STN1, STON2, STPG1, STRADB, STRBP, STRN3, STS, STX5, STXBP1, SURF1, SURF4, SUV39H2, SUZ12, SWAP70, SWSAP1, SYNE2, SYNGAP1, SYPL1, SYT8, SYTL1, TACC2, TACC3, TADA1, TAF11, TAF13, TAF1B, TAF8, TAGLN2, TANK, TARS1, TBC1D2, TBC1D20, TBC1D23, TBC1D24, TBC1D2B, TBC1D4, TBC1D9, TBCCD1, TBCEL, TBL2, TBX1, TBX6, TC2N, TCEAL1, TCF12, TCF19, TCN1, TCP11L1, TCTN1, TDRD7, TDRKH, TEAD1, TEF, TENT2, TEP1, TERF1, TESC, TESK2, TEX10, TEX30, TFB1M, TFEB, TFG, TGFA, TGFB1, TGIF1, THAP4, THBS1, THG1L, THOP1, TICRR, TIGD6, TIMCC, TIMELESS, TIMM50, TIMP3, TIPIN, TK1, TLCD1, TLE1, TLE5, TLR4, TM7SF2, TMBIM1, TMC5, TMC7, TMCC1, TMED4, TMEM106C, TMEM109, TMEM147, TMEM14B, TMEM165, TMEM170B, TMEM238L, TMEM38B, TMEM39A, TMEM64, TMEM70, TMEM97, TMEM9B, TMF1, TMPO, TMPRSS2, TMPRSS4, TMT1A, TMX3, TNFRSF10B, TNFRSF11A, TNFRSF14, TNIP1, TNNI2, TNNT3, TNRC6B, TNS4, TOB2, TOLLIP, TOMM34, TOMM5, TOMM70, TOP1MT, TOP2A, TOP3A, TOPBP1, TP63, TPM3, TPRKB, TPT1, TPX2, TRABD, TRAF3IP2, TRAF4, TRAIP, TRAM1, TRERF1, TRIM2, TRIM23, TRIM29, TRIM33, TRIM37, TRIM41, TRIM45, TRIM7, TRIM8, TRIOBP, TRIP10, TRIP12, TRIP13, TRIP6, TRMT1, TRMT6, TROAP, TRPC1, TSC22D2, TSEN54, TSHZ2, TSKU, TSPYL1, TSR2, TSSK1B, TSTD3P, TTC22, TTC32, TTC33, TTC39A, TTC7B, TTC9C, TTI1, TTK, TTPA, TUBA1A, TUBA1B, TUBA1C, TUBA4A, TUBA4B, TUBB2A, TUFT1, TULP3, TULP4, TWSG1, TXNDC16, TXNIP, TXNRD1, TXNRD2, TYMS, TYSND1, UAP1, UBA2, UBAC1, UBE2C, UBE2S, UBE2T, UBLCP1, UBQLN1, UCK1, UHRF1, UMPS, UNC5B, UPK3A, USP1, USP13, USP14, USP40, USP8, USPL1, UST, UTP18, UTP6, UXS1, VAMP7, VASP, VDR, VEPH1, VGLL1, VGLL3, VIRMA, VKORC1, VPS36, VRK1, VRK3, VSIG2, VTCN1, VWA8, WBP1L, WBP4, WDFY2, WDHD1, WDR19, WDR41, WDR5, WDR55, WDR72, WDR76, WDSUB1, WEE1, WIF1, WIPI1, WNK3, WNT10A, WNT5A, WNT7B, WNT9A, WWP1, XK, XKRX, XPO1, XPOT, XPR1, XRCC2, XRCC5, XYLB, YARS1, YBX3, YES1, YIF1A, YIF1B, YIPF2, YPEL1, YWHAB, YWHAQ, ZBED5, ZBTB1, ZBTB21, ZBTB7A, ZBTB8B, ZCCHC17, ZFAND2B, ZFHX3, ZFP3, ZFP36L1, ZFP82, ZFPM1, ZMIZ1, ZMYM2, ZMYND19, ZNF142, ZNF165, ZNF219, ZNF229, ZNF233, ZNF276, ZNF331, ZNF367, ZNF382, ZNF385A, ZNF420, ZNF43, ZNF490, ZNF503, ZNF516, ZNF518A, ZNF519, ZNF525, ZNF530, ZNF561, ZNF589, ZNF608, ZNF629, ZNF639, ZNF681, ZNF695, ZNF699, ZNF704, ZNF706, ZNF726, ZNF765, ZNF790, ZNF813, ZNF827, ZNF850, ZSCAN16, ZSCAN23, ZSWIM6, ZWINT, ZYG11B
